Paper: PMC9837114
Gene lists read by software from the paper's tables and supplementary files (Rummagene). Names were converted to human gene symbols, whatever the organism studied; row order is not kept.

Column: 41598_2022_Article_26823.nxml--Biomarkers
Caption: of EPTB. These biomarkers were not observed to change in all the patients. Table **2**  Proportion of tuberculous (TB) pleuritis and TB lymphadenitis showing a change of > 20% in the levels of biomarkers in response to treatment and the magnitude of fold increase or decrease in the median levels. The biomarkers were detected from the dried blood spots0–2 monthsn/N (%)MIGCCL23IP-10CXCL1CCL20CXCL2MIFCXCL11CCL8CCL15CCL2IL-6CCL3CXCL13
Genes (14): CCL15, CCL2, CCL20, CCL23, CCL3, CCL8, CXCL1, CXCL10, CXCL11, CXCL13, CXCL2, CXCL9, IL6, MIF
